Paper: PMC12086087
Source: Rummagene, which extracts columns of genes from supplementary tables. Genes are given as human symbols even where the study used another organism, and not in the table's order.

Column: 41417_2025_894_MOESM3_ESM.xlsx-The_targets_of_CAR-MAOA
Genes (92): PTGER1, SLC1A3, MAPK8, CA12, NTRK1, HTR2B, PTAFR, PTGS2, NOS2, HCRTR1, KCNH2, MAOB, TK1, DYRK1A, CDK2, PTK2B, PRKDC, PTGER4, PTPN1, GRM5, HRH3, GABRA5, HDAC1, JAK2, GSK3A, PTGER2, MTOR, DUT, FLT3, MCHR1, CNR2, EPHX1, ADRA1B, CDC25B, HTR7, PIK3CB, PRKCG, PPOX, PTGER3, CLK4, MAP2K1, FAAH, PGR, ADRA2C, PIM1, ADRA1A, KCNA3, CA9, ADRA2B, PGGT1B, PTGS1, GABRA1, ADRA2A, PDE10A, CCR2, PIM2, HDAC2, SIRT2, MAPKAPK2, MAPK14, TGFBR1, HSF1, CYP19A1, BACE1, BRS3, PIK3CD, PIK3CA, CYP1A2, ADORA2B, TLR9, P2RX7, HCAR2, PDE5A, NAAA, CDC7, BCHE, TYK2, ELANE, HCRTR2, CSNK1G1, CSNK1D, JAK1, PIP4K2C, ACHE, TAAR1, HDAC3, PDE8B, PIK3CG, ADORA1, SRD5A1, GYS1, CNR1

Column: 41417_2025_894_MOESM5_ESM.xlsx-The_overlapping_targets-CDC25B
Genes (35): MAPK8, ADRA1B, CDK2, TLR9, PTAFR, CA9, TGFBR1, FLT3, HDAC3, HSF1, CNR1, PTGS1, PIK3CG, PTGER3, MAPKAPK2, PIM2, CDC7, NTRK1, KCNH2, NOS2, MAPK14, PTGER4, P2RX7, ACHE, PTGS2, MAP2K1, TK1, PRKDC, CYP1A2, PIM1, PIK3CA, SLC1A3, MTOR, JAK2, HDAC1
